Paper: PMC10121712 (part 26 of 38)
Source: Rummagene, which extracts columns of genes from supplementary tables. Genes are given as human symbols even where the study used another organism, and not in the table's order.

Column: 41467_2023_37437_MOESM11_ESM.xlsx-OPCs_1_6-Unnamed_0
Caption: compared to all other cell states in the same cell type (Supplementary Datasets 7, **8**)  Supplementary Dataset 8
Genes (2205): A2ML1 ABAT ABCA1 ABCA3 ABCA7 ABCA8 ABCC4 ABCC9 ABCD2 ABCG1 ABHD3 ABI3BP ABLIM1 ABLIM3 ABR ACACB ACADVL ACAP2 ACER3 ACKR3 ACO2 ACOT11 ACOT13 ACSBG1 ACSBG2 ACSF2 ACSS1 ACSS3 ACTB ACTN1 ACTN4 ACTR1A ACVR1C ADA ADAM17 ADAM22 ADAM9 ADAMTS1 ADAMTS17 ADAMTS2 ADAMTS3 ADAMTS6 ADAMTSL3 ADAP2 ADARB2 ADCY1 ADCY2 ADCY3 ADCYAP1R1 ADD1 ADGRA3 ADGRF3 ADGRL3 ADGRV1 ADIRF ADORA2B ADRA1B ADRB1 AEBP1 AEBP2 AFAP1 AFAP1L2 AFF1 AFF3 AFMID AGAP1 AGBL4 AGFG2 AGK AGMO AGPAT5 AGT AHCYL1 AHCYL2 AHI1 AHNAK AHNAK2 AIFM3 AK3 AK4 AKAP12 AKNA AKT3 ALCAM ALDH1A1 ALDH1L1 ALK ALPK1 AMBRA1 AMOT AMPD3 AMZ1 AMZ2 ANAPC5 ANGPT1 ANGPTL4 ANK2 ANK3 ANKRD24 ANKRD28 ANKRD44 ANKRD55 ANKRD9 ANKS1B ANLN ANO10 ANO4 ANOS1 ANTKMT ANXA11 ANXA2 ANXA5 AP1S2 AP2M1 AP3D1 APBA3 APBB2 APC APOE APOL6 AQP1 AQP4 ARAP2 ARFGEF3 ARHGAP10 ARHGAP20 ARHGAP22 ARHGAP24 ARHGAP26 ARHGAP29 ARHGAP35 ARHGAP39 ARHGAP5 ARHGEF10L ARHGEF12 ARHGEF17 ARHGEF26 ARHGEF3 ARHGEF33 ARHGEF4 ARID1A ARID5B ARK2C ARL4C ARL6IP4 ARMC3 ARMC8 ARMC9 ARMH1 ARPP21 ARRB1 ARSJ ARVCF ARX ASAP1 ASAP2 ASAP3 ASIC1 ASIC4 ASNS ASPA ASPH ASPNAT ASRGL1 ASTN1 ASXL3 ATCAY ATF3 ATF4 ATG7 ATL1 ATN1 ATOSB ATP10B ATP1A1 ATP1A2 ATP1B2 ATP1B3 ATP2B1 ATP2B4 ATP2C1 ATP5F1D ATP5F1E ATP5MJ ATP8A2 ATRNL1 ATXN2 ATXN7L1 AUTS2 AXDND1 AXL B3GALT5 B3GAT2 B3GNT5 B4GALNT4 B4GALT5 B4GAT1 BAALC BACE2 BAG3 BAIAP2 BAIAP3 BAMBI BAP1 BASP1 BAZ1B BBOX1 BCAN BCAR3 BCAS1 BCAS4 BCAT2 BCHE BCKDHB BCL2 BCL2L1 BCL6 BDNF BHLHE40 BHMT2 BICC1 BICD1 BID BIN3 BLM BLTP1 BLTP3A BMAL1 BMERB1 BMP2K BMP7 BMPR1A BMPR1B BNC2 BNIPL BOC BOP1 BRAF BRD4 BRINP3 BSG BZW2 C10orf90 C15orf40 C16orf89 C16orf95 C1R C1RL C1orf122 C1orf159 C1orf198 C1orf54 C20orf96 C2CD2 C2CD5 C2orf80 C5AR1 C8orf34 CA10 CA2 CABLES1 CACHD1 CACNA1A CACNA1B CACNA2D1 CACNA2D3 CACNB2 CACNG2 CACNG4 CACNG5 CADM1 CADM2 CALCB CALCRL CALM1 CALN1 CALR CAMK1D CAMK2B CAMK2D CAMK2G CAMKK1 CAMSAP2 CANT1 CAP2 CAPN2 CAPZA1 CARHSP1 CARMIL1 CARS1 CASK CASP3 CASP7 CAST CATSPERG CBFA2T2 CC2D1A CCDC200 CCDC50 CCDC6 CCDC85A CCDC85B CCDC85C CCDC88A CCDC9B CCHCR1 CCL2 CCN1 CCN2 CCND3 CCNH CCNT1 CCS CCSER1 CD109 CD151 CD22 CD2AP CD38 CD44 CD58 CD63 CD96 CD99 CDC14A CDC42EP1 CDC42EP4 CDH10 CDH13 CDH18 CDH2 CDH23 CDH4 CDHR3 CDIN1 CDIP1 CDK10 CDK14 CDK18 CDK19 CDK8 CDR2 CDS1 CEBPD CEBPG CELF2 CENPB CEP112 CEP152 CEP97 CERS6 CETN2 CFAP210 CFAP221 CFAP46 CFAP47 CFAP54 CFAP61 CFAP70 CFAP90 CFLAR CGNL1 CHAC1 CHCHD10 CHD7 CHI3L1 CHL1 CHMP6 CHPF CHPT1 CHST1 CHST11 CHST2 CHST8 CHST9 CHSY1 CISD1 CIT CKB CLASP2 CLBA1 CLCN2 CLEC16A CLEC18B CLIP1 CLMN CLPP CLSTN1 CLTB CLU CLUH CLVS1 CMIP CMTM4 CNDP1 CNDP2 CNIH2 CNN3 CNOT2 CNPY1 CNTFR CNTN1 CNTN3 CNTN4 CNTNAP3 CNTNAP3B CNTNAP4 CNTNAP5 COASY COBL COL11A1 COL20A1 COL21A1 COL22A1 COL23A1 COL27A1 COL4A3 COL4A4 COL4A5 COL5A3 COL8A1 COL9A1 COL9A3 COLEC12 COMMD4 COMT COQ8A COQ8B CORO1C CORO2B CP CPE CPEB1 CPEB3 CPED1 CPM CPNE5 CPNE6 CPNE8 CPQ CPSF6 CPSF7 CPT1A CRB2 CREB5 CRELD1 CRISPLD2 CRLF1 CRTAC1 CRTC1 CRYAB CRYBG3 CSDC2 CSF1 CSMD1 CSMD2 CSMD3 CSRNP3 CSRP1 CSRP2 CST3 CSTPP1 CTBP2 CTDSPL CTNNA2 CTNNA3 CTNNB1 CTNND2 CTSC CTSH CTTN CTTNBP2 CUBN CUL9 CXCL14 CXXC4 CXXC5 CYB5B CYFIP2 CYP4F11 CYRIB CYSTM1 DAAM1 DAAM2 DAB1 DAB2IP DACH2 DAPK1 DARS1 DAZAP1 DBI DCAKD DCC DCHS2 DCLK1 DCLK2 DCLRE1C DDAH1 DDIT4 DDR2 DDRGK1 DENND1A DGKB DGKE DGKG DGKI DGKZ DGLUCY DHRS3 DHRSX DIAPH2 DISC1 DKK3 DLG2 DLGAP1 DMC1 DMD DMXL2 DNAAF11 DNAH11 DNAH5 DNAH7 DNAJA1 DNAJA4 DNAJB1 DNAJB2 DNAJC5 DNASE1 DNER DNM2 DOCK10 DOCK11 DOCK4 DOCK7 DOCK9 DOK5 DOK6 DPP10 DPP6 DPP8 DPY19L1 DPY19L3 DPYD DPYSL2 DPYSL5 DRC11 DRC4 DRC9 DSCAM DSCAML1 DSEL DST DTNA DUSP18 DUSP3 DYNLL1 EAF2 ECE1 ECHDC2 ECSIT EDNRB EEF1D EEPD1 EFEMP1 EFHC1 EFHC2 EFHD1 EFNA5 EFR3B EGF EGLN3 EGR1 EHBP1 EHD3 EHHADH EIF1 EIF2S2 EIF3E EIF4A1 EIF4EBP2 EIF4G1 ELFN2 ELL2 ELMO2 ELOVL2 ELOVL5 ELOVL6 ELP4 EMILIN1 EMP1 EMX2 ENAH ENKUR ENO1 ENOX2 ENTREP1 EPB41 EPB41L4A EPB41L4B EPHA4 EPHA6 EPHB1 EPHX1 EPN2 EPOR EPRS1 EPS15 EPS15L1 ERBB2 ERBB4 ERBIN ERC2 ERMN ESRRA ETNPPL ETV1 EVA1A EVC EVC2 EVI5L EVL EXOC6 EXPH5 EYA1 EYA2 EZR F3 FA2H FAAP20 FABP5 FAH FAM107A FAM107B FAM110B FAM135B FAM167A FAM171A1 FAM171B FAM174C FAM184A FAM184B FAM193B FAM20C FAM217B FAM227A FAM3C FAM50A FAM53C FAM76B FANK1 FAP FARP1 FARP2 FASTK FAT1 FAT3 FAXC FBLN1 FBXL7 FBXO2 FBXO45 FCHSD1 FCHSD2 FDFT1 FERMT1 FERMT2 FGD4 FGD6 FGF1 FGF12 FGF14 FGF2 FGFR2 FGFR3 FGFRL1 FGGY FGL1 FHAD1 FHOD3 FKBP10 FKBP2 FKBP4 FLNA FLNC FLOT1 FLOT2 FLRT2 FLRT3 FMN2 FMNL2 FNBP1 FNDC3B FOLH1 FOS FOSL2 FOXO1 FOXP2 FRMD4A FRMD5 FRMPD2 FRY FSTL1 FSTL3 FTH1 FTL FTO FUT8 FUT9 FXYD1 FYN FZD3 FZD8 GAB1 GABBR1 GABRA2 GABRA3 GABRB1 GABRB3 GABRG1 GAD1 GADD45B GADD45G GADD45GIP1 GAK GALNT13 GALNT15 GALNT18 GALNT2 GAN GAP43 GAPDH GAREM1 GAS2L1 GAS6 GAS7 GASK1B GATAD2A GBP2 GDAP1 GEM GFAP GFPT2 GHR GJA1 GJB6 GLCCI1 GLI2 GLI3 GLI4 GLIS3 GLT1D1 GLUD1 GLUL GMPPA GMPR GNA13 GNA14 GNAI1 GNAO1 GNAQ GNG2 GNG5 GNPTAB GOLGA7B GOLGB1 GPAA1 GPAM GPC4 GPC5 GPM6A GPN1 GPR135 GPR137 GPR137C GPR155 GPR158 GPR17 GPR37 GPR37L1 GPR75-ASB3 GPRC5B GPSM1 GPSM2 GPT2 GRAMD2B GRHL1 GRIA2 GRIA3 GRIA4 GRID2 GRIK1 GRIK2 GRIN2A GRIN2B GRIN2C GRIN3A GRINA GRIPAP1 GRK2 GRK3 GRM3 GRM5 GRM7 GSE1 GSG1L GSN GSTA4 GSTM5 GTF2I GTF2IRD1 GUCY1A1 GUCY1A2 GXYLT2 GYG2 H3-3B HACD3 HADHB HAP1 HDAC7 HDAC9 HDGF HDHD3 HDLBP HEATR5A HEATR5B HECW1 HECW2 HELB HELZ HEPACAM HEPH HERC1 HERPUD1 HEY2 HFM1 HGF HGFAC HIBADH HIP1 HIP1R HIVEP1 HIVEP3 HK1 HLA-A HLA-B HLA-E HMBOX1 HMGA1 HMGB1 HOOK1 HOPX HORMAD2 HPCAL1 HPSE2 HRH1 HS2ST1 HS3ST1 HS3ST5 HS6ST1 HS6ST2 HS6ST3 HSD17B14 HSDL2 HSF4 HSP90B1 HSPA1A HSPA1B HSPA1L HSPA5 HSPA8 HSPA9 HSPB1 HSPB8 HSPBP1 HSPD1 HTR1E HVCN1 HYCC1 HYOU1 IARS1 ID2 ID3 ID4 IDS IER2 IER5L IFI35 IFI6 IFITM2 IFITM3 IFRD1 IFT140 IGF2BP2 IGFBP3 IGFBP5 IGFBP7 IGSF21 IGSF9B IKZF2 IL17RB IL1R1 IL1RAPL1 IL20RA IL6R INF2 INPP5B INSIG2 INTS1 INTS12 INTU IQCK IQCM IQGAP1 IQSEC1 IRAG1 IRF2BP2 IRS2 ITGA2 ITGA5 ITGA6 ITGA7 ITGA8 ITGA9 ITGB4 ITGB5 ITGB8 ITM2C ITPKB ITPR3 ITSN1 JAKMIP1 JAM3 JARID2 JAZF1 JDP2 JHY JMJD1C JPH3 JPH4 JUN JUNB KALRN KANK1 KANK2 KANSL1L KAT2B KATNAL2 KAZN KBTBD12 KCNA1 KCNA2 KCNAB1 KCNB1 KCND2 KCNE4 KCNH8 KCNIP1 KCNIP4 KCNJ10 KCNJ6 KCNN3 KCNQ3 KCNQ5 KCTD11 KCTD13 KCTD16 KHDRBS2 KHDRBS3 KIAA0319 KIAA0930 KIAA1217 KIAA1549 KIAA1671 KIAA1755 KIF13A KIF19 KIF1A KIF21A KIF26B KIF2A KIF6 KIFC2 KITLG KIZ KLC1 KLF12 KLF6 KLF7 KLF9 KLHDC8A KLHL1 KLHL13 KLHL25 KLHL7 KLRC4-KLRK1 KLRD1 KNDC1 KNOP1 KSR2 L3MBTL4 LAMA1 LAMA2 LAMA4 LAMA5 LAMB1 LAMB2 LAMC1 LAMP1 LANCL1 LARP1 LARP4 LATS2 LCAT LCNL1 LDB2 LDLRAP1 LGALS1 LGALS3 LGALS3BP LGI1 LGI4 LGR4 LGR5 LHFPL3 LHFPL4 LHFPL6 LHX2 LIMCH1 LIMS1 LINGO1 LLGL1 LMNTD1 LMO2 LMTK2 LNX1 LONRF3 LPAR1 LPIN1 LPP LRATD2 LRIF1 LRIG1 LRIG3 LRP1B LRP2 LRP2BP LRP8 LRRC3B LRRC4C LRRC7 LRRIQ1 LRRK2 LRRN1 LRRTM2 LRRTM3 LRRTM4 LRSAM1 LSAMP LSM4 LSMEM1 LTBP1 LUC7L3 LUZP1 LUZP2 LYPD6 LYVE1 MACF1 MACROH2A1 MAFG MAG MAGI2 MAML3 MAN1A1 MAN1A2 MAN2A1 MAOB MAP1B MAP1LC3A MAP2 MAP2K2 MAP2K3 MAP3K1 MAP3K14 MAP3K20 MAP3K3 MAP3K4 MAP3K5 MAP3K6 MAP4 MAP4K4 MAP4K5 MAP7 MAPK10 MAPK11 MAPK1IP1L MAPK4 MAPK8 MAPT MARCHF1 MARCHF3 MARCHF6 MARCKS MARK3 MARK4 MAVS MAX MAZ MBD2 MBD5 MBNL2 MCC MCF2L2 MCL1 MCRIP2 MCTP1 MDFIC MDGA2 MED11 MED12L MED13 MED22 MED25 MEGF10 MEGF11 MEGF9 MEIS2 MERTK MET METRN METTL16 METTL26 MFAP3L MFHAS1 MGAT4C MGST1 MIB1 MICAL1 MICALL2 MID1 MIGA2 MKLN1 MKRN3 MLC1 MMP16 MMP28 MOB3A MOK MOSMO MOXD1 MPC1 MPP4 MPPED2 MPRIP MR1 MRAS MROH1 MRPL36 MRPL41 MRPS21 MRPS6 MRTFA MSI2 MSRB3 MSX1 MT-ATP6 MT-CO1 MT-CO2 MT-CO3 MT-CYB MT-ND1 MT-ND2 MT-ND3 MT-ND4 MT-ND4L MT-ND5 MT1E MT1F MT1G MT1M MT2A MT3 MTCH1 MTHFD1L MTMR10 MTMR11 MTMR12 MTMR14 MTMR7 MTSS1 MTTP MTUS1 MTX2 MVP MXD4 MYBPC1 MYC MYCBP2 MYDGF MYH9 MYLK MYO1D MYO1E MYO5A MYO5B MYT1 MYT1L MZF1 NAA50 NAALAD2 NACC2 NADK NADK2 NAIP NALCN NALF1 NAMPT NAP1L1 NAPEPLD NAT9 NAV1 NAV3 NBEA NBPF10 NCALD NCAM1 NCAM2 NCAN NCK2 NCKAP5 NCS1 NDRG2 NDST1 NDST4 NDUFAF3 NDUFAF6 NDUFC2-KCTD14 NEB NEBL NECTIN2 NEDD4L NEGR1 NEIL2 NEK10 NEK11 NEK6 NEK7 NELFE NELL1 NELL2 NEO1 NETO1 NFAT5 NFATC1 NFATC2 NFATC4 NFE2L2 NFIA NFIC NFKBIA NHERF1 NHS NHSL1 NHSL3 NIBAN1 NKAIN2 NKAIN4 NLGN1 NLGN4X NLGN4Y NLRC5 NME9 NMNAT2 NMT1 NOCT NOD1 NOL4 NOTCH2 NOVA1 NPAS2 NPAS3 NPL NPLOC4 NPNT NPTX2 NPY NQO1 NR2E1 NR2F1 NR3C1 NR4A3 NRCAM NRG2 NRG3 NRIP1 NRP1 NRP2 NRXN1 NRXN3 NSG2 NSMF NSRP1 NSUN7 NT5C2 NT5DC1 NTN1 NTN4 NTRK2 NTRK3 NTSR2 NUAK1 NUBP2 NUDC NUDT4 NUFIP2 NUMB NUMBL NUPR1 NWD1 NXPH1 NXPH3 OAF OBSL1 ODAD3 OGDHL OGFOD1 OGFRL1 OLFM2 OLIG1 OMG OPALIN OPCML OPHN1 OSBPL11 OSBPL1A OSBPL3 OSBPL6 OSGIN2 OSMR OTOGL OTUD7B OVCH1 P2RX7 P3H2 P4HA2 PACS1 PADI2 PAK3 PAK5 PALLD PALM PAM PAMR1 PAN2 PAPLN PARD3 PARD3B PARN PARP6 PARP8 PARVB PATJ PAX6 PAXX PBXIP1 PCBP1 PCDH11X PCDH11Y PCDH15 PCDH7 PCDH8 PCDH9 PCDHB10 PCMTD2 PCNA PCSK1 PCSK2 PCSK5 PCSK6 PDE10A PDE1C PDE3A PDE4B PDE4D PDE4DIP PDGFRB PDIA4 PDIA5 PDLIM3 PDLIM4 PDLIM7 PDPN PDXK PDZD2 PDZRN3 PDZRN4 PEAK1 PEG10 PER3 PEX14 PEX2 PFDN6 PFKFB2 PFKFB3 PFKL PFKP PGAM2 PGAP1 PGCKA1 PGGHG PGK1 PGM2L1 PGPEP1 PHACTR1 PHACTR2 PHACTR3 PHF21B PHPT1 PHYHD1 PHYHIPL PI16 PIAS4 PID1 PIEZO2 PIGQ PIGT PIGV PIK3C2A PIK3R1 PILRA PIM1 PIP5K1C PIR PITPNA PITPNC1 PITPNM2 PKD1 PKD2 PKM PKN1 PLAAT1 PLAAT3 PLAAT4 PLAU PLAUR PLBD2 PLCB1 PLCB3 PLCB4 PLCD3 PLCE1 PLCG1 PLCH1 PLCL2 PLD5 PLEC PLEKHA7 PLEKHG1 PLIN4 PLIN5 PLK5 PLOD2 PLP1 PLPP1 PLPP4 PLPPR1 PLPPR4 PLPPR5 PLS3 PLSCR1 PLSCR4 PLTP PLXNA2 PLXNA4 PLXNB1 PLXNB2 PLXNC1 PLXND1 PMP22 PNKD PNPLA2 PNPLA6 PNPLA7 PNPLA8 PNRC1 POLDIP3 POLR3H PON2 POU2AF3 POU6F2 PPARA PPFIA1 PPFIBP1 PPFIBP2 PPM1B PPP1CB PPP1R12A PPP1R15A PPP1R1B PPP1R3C PPP1R3D PPP1R42 PPP1R9B PPP2CB PPP2R1B PPP2R2A PPP2R2B PPP2R2C PPP2R5A PPP4R4 PPP5C PPP6R2 PRAF2 PRAG1 PRCP PRDM16 PRDX5 PRDX6 PREX1 PREX2 PRICKLE1 PRICKLE2 PRKAB1 PRKACB PRKCSH PRKD1 PRKD2 PRKG1 PRKG2 PRNP PRPF39 PRR13 PRR5 PRRC2B PRRT1 PSAP PSAT1 PSD2 PSD3 PSMB4 PSMD2 PTAR1 PTBP3 PTCHD1 PTGES3 PTH1R PTPA PTPN13 PTPN22 PTPN9 PTPRD PTPRE PTPRF PTPRG PTPRJ PTPRN2 PTPRT PTPRZ1 PTTG1IP PXN PYGL PYGM PYROXD2 QKI QRICH2 QTRT1 RAB27B RAB30 RAB31 RAB34 RAB3IP RAB7A RABAC1 RABEPK RABGAP1L RAD9A RALGPS2 RALY RALYL RANBP3L RAPGEF3 RAPGEF4 RARB RASGEF1B RASGRP3 RASSF8 RBM6 RBMS1 RBPMS RCAN1 RCBTB1 RCN2 RCN3 RDH10 RENBP REPS1 REPS2 RERE RERG RETREG1 RFTN1 RFX2 RFX4 RFX7 RGL1 RGL3 RGMA RGR RGS16 RGS17 RGS20 RGS3 RGS6 RGS7 RGS7BP RGS9 RHBDD2 RHBDD3 RHEB RHOA RHOBTB3 RHOJ RHOQ RHOT1 RHOT2 RHPN1 RICTOR RIMS2 RIN1 RIN2 RIPOR2 RIT2 RMND5A RNF11 RNF115 RNF144A RNF150 RNF169 RNF182 RNF187 RNF19A RNF19B RNF217 RNF220 RNF43 ROBO1 ROBO2 ROBO3 ROR1 RORA RORB RPL18 RPL28 RPL31 RPL36 RPL37 RPS13 RPS24 RPS28 RPS6KA2 RRAD RREB1 RSRP1 RTN1 RUBCNL RUFY3 RUNX1 RUNX1T1 RUVBL2 RYR3 S100A1 S100A10 S100A13 S100A16 S100A6 S1PR1 SALL1 SAMD12 SAMD4A SAMD4B SAMD5 SAMHD1 SAP25 SASH1 SAT2 SATB2 SCARA3 SCD5 SCG2 SCG5 SCLT1 SCN1A SCN2A SCN3A SCN9A SCRIB SDC2 SDC4 SDE2 SEC11C SEC14L1 SEC24A SELENOT SELENOW SEMA3A SEMA3B SEMA3D SEMA3E SEMA4B SEMA4D SEMA5A SEMA5B SEMA6A SENP2 SENP7 SEPTIN11 SEPTIN7 SEPTIN9 SERF2 SERHL2 SERPINB9 SERPINE1 SERPING1 SERPINH1 SERPINI2 SESN1 SESN2 SEZ6L SF3B5 SFMBT2 SFXN5 SGCD SGCE SGIP1 SGK1 SGMS1 SGMS2 SGSM1 SGTA SH3BGR SH3BGRL3 SH3BP2 SH3BP5 SH3D19 SH3KBP1 SH3PXD2A SH3PXD2B SHC3 SHISA5 SHISA7 SHISA9 SHKBP1 SHMT2 SHROOM3 SHTN1 SIGIRR SIL1 SIPA1 SIPA1L1 SIRPA SIRT7 SKAP2 SKI SLAIN1 SLC14A1 SLC15A2 SLC16A7 SLC16A9 SLC1A1 SLC1A2 SLC1A3 SLC1A4 SLC20A2 SLC22A23 SLC22A3 SLC24A3 SLC25A18 SLC25A27 SLC25A29 SLC25A33 SLC25A34 SLC25A37 SLC25A48 SLC26A11 SLC26A3 SLC27A1 SLC2A12 SLC2A13 SLC30A10 SLC35F1 SLC35F3 SLC35G2 SLC38A10 SLC39A11 SLC39A12 SLC39A14 SLC3A2 SLC41A1 SLC44A3 SLC48A1 SLC4A10 SLC4A2 SLC4A4 SLC4A7 SLC5A11 SLC66A2 SLC6A16 SLC6A9 SLC71A2 SLC75A1 SLC7A11 SLC7A2 SLC7A5 SLC8A1 SLC9A9 SLC9C2 SLCO1A2 SLCO1C1 SLCO4A1 SLIT1 SLITRK4 SLITRK5 SLX4IP SMAD1 SMAD3 SMAD9 SMARCD3 SMG6 SMIM29 SMO SMOC1 SMOX SMS SMURF1 SNAP25 SNAP91 SNCA SNED1 SNTA1 SNTB1 SNTG1 SNX1 SNX17 SNX19 SNX22 SOCS3 SOD3 SORBS1 SORBS2 SORCS1 SORCS2 SORCS3 SORL1 SOX10 SOX12 SOX4 SOX6 SOX9 SPACDR SPAG1 SPARCL1 SPATA17 SPATA2 SPATA6 SPC25 SPHK1 SPHK2 SPHKAP SPIN1 SPIRE1 SPMIP4 SPOCD1 SPOCK1 SPOCK3 SPON1 SPP1 SPPL2B SPRED3 SPRING1 SPRY2 SPTLC3 SPTSSB SQSTM1 SREBF1 SRGAP1 SRP14 SRP9 SSBP2 SSNA1 SSR3 ST18 ST3GAL1 ST3GAL2 ST3GAL6 ST6GAL2 ST6GALNAC3 STAG1 STARD13 STARD3 STAT2 STK11 STK3 STK32A STK32B STK33 STK39 STK40 STN1 STOM STON2 STOX1 STXBP5 STXBP5L SULF1 SULF2 SUN2 SURF2 SUSD1 SUSD4 SVEP1 SYBU SYNE1 SYNGAP1 SYNJ2 SYNM SYNPO2 SYNPR SYT14 SYT16 SYT6 SYTL2 SYTL4 SZRD1 TACC1 TACC2 TAF10 TAFA1 TAFA2 TAFA5 TANC2 TANGO2 TAOK2 TAOK3 TAPBP TAX1BP3 TBC1D1 TBC1D10A TBC1D16 TBC1D22A TBC1D22B TBKBP1 TBL1X TBL1XR1 TBX19 TCAP TCF12 TCF4 TCF7L1 TCOF1 TCTN2 TEAD1 TEAD4 TECPR2 TEF TEK TENM1 TENM2 TENM3 TENM4 TEP1 TESK2 TFDP2 TFE3 TGFA TGFB2 TGFBR3 THBS3 THOC6 THOP1 THRB TIMM23B TIMP1 TIMP3 TKT TLK1 TLL1 TMBIM6 TMC1 TMC2 TMED10 TMEM108 TMEM120B TMEM131L TMEM132A TMEM132B TMEM132C TMEM132D TMEM144 TMEM158 TMEM161A TMEM163 TMEM184B TMEM196 TMEM230 TMEM232 TMEM235 TMEM248 TMEM255A TMEM47 TMEM51 TMEM63A TMEM9 TMPRSS5 TMTC1 TMTC2 TMUB1 TNC TNFRSF12A TNFRSF1A TNIK TNK2 TNKS TNR TNRC6A TNRC6C TNS2 TOB1 TOB2 TOM1L2 TOX TOX3 TP53BP2 TPCN1 TPD52L1 TPI1 TPP1 TPST2 TRAF3IP2 TRAF6 TRAK2 TRAPPC10 TRDN TRERF1 TRHDE TRIB1 TRIL TRIM28 TRIM56 TRIM8 TRIM9 TRIO TRIP4 TRPC1 TRPM3 TRPM4 TRPS1 TSC22D1 TSC22D2 TSC22D4 TSEN15 TSHZ2 TSPAN15 TSPAN17 TTC12 TTC21B TTC23 TTC39B TTLL7 TTPA TTYH1 TTYH2 TTYH3 TUBA1A TUBA1C TUBB TUBB2B TULP3 TXNDC16 UBA1 UBALD2 UBASH3B UBC UBP1 UBTD1 UBXN6 UGP2 UGT8 ULK3 ULK4 UNC79 UNC80 UPF3A UQCR11 UQCRHL USB1 USP13 USP20 USP24 USP25 USP38 USP43 USP47 USP5 USP53 USP54 UST UTRN VAMP5 VASN VASP VAT1 VAV3 VCAN VCL VDAC2 VEGFA VEGFD VGF VIM VMP1 VOPP1 VPS28 VPS37B VRK3 VSIR VSTM2A VSTM2B VWA3B VWC2 WARS1 WASF3 WBP2NL WDR1 WDR18 WDR24 WDR49 WFDC1 WFS1 WIF1 WIPF2 WLS WNK2 WNT5A WSB2 WSCD1 WWC1 WWP2 WWTR1 XAF1 XKR4 XKR6 XPOT XRN1 XYLT1 YAP1 YARS1 YBX3 ZBTB21 ZBTB37 ZBTB7C ZC3H12C ZCCHC24 ZDHHC14 ZDHHC5 ZEB1 ZEB2 ZFAND3 ZFAND6 ZFHX3 ZFP36 ZFP36L1 ZFP36L2 ZFPM2 ZFR2 ZFYVE21 ZFYVE28 ZHX3 ZIC2 ZMAT3 ZMYM2 ZNF106 ZNF207 ZNF217 ZNF24 ZNF263 ZNF385A ZNF462 ZNF516 ZNF546 ZNF566 ZNF567 ZNF574 ZNF638 ZNF680 ZNF688 ZNF703 ZNF704 ZNF706 ZNF804B ZNF839 ZNF862 ZNF98 ZNRF3 ZSWIM6 ZXDC ZYX

Column: 41467_2023_37437_MOESM11_ESM.xlsx-OPCs_3_6-Unnamed_0
Caption: compared to all other cell states in the same cell type (Supplementary Datasets 7, **8**)  Supplementary Dataset 8
Genes (1596): A2ML1 ABCA1 ABCA10 ABCC8 ABCC9 ABCD2 ABCG1 ABHD3 ABI1 ABI2 ABI3BP ABLIM1 ABR ABTB3 ACACB ACADVL ACAP2 ACKR3 ACO2 ACOT11 ACSBG1 ACSF2 ACSS1 ACSS3 ACTN1 ADAM22 ADAMTSL1 ADAMTSL3 ADAP2 ADARB2 ADCY1 ADCY2 ADCYAP1R1 ADD1 ADD2 ADD3 ADGRA3 ADGRF3 ADGRL2 ADGRV1 ADIRF ADK ADORA2B AEBP1 AFAP1 AFAP1L2 AFF1 AFF3 AGAP1 AGFG2 AGT AHCYL1 AHCYL2 AHNAK AIFM3 AK3 AK4 AK5 AKAP10 AKAP6 AKAP9 ALDH1A1 ALDH1L1 ALDH2 ALDH7A1 ALPK1 AMBRA1 AMOT AMZ2 ANGPTL4 ANK1 ANK2 ANK3 ANKRD17 ANKRD30BL ANKRD44 ANKRD9 ANKS1B ANO4 ANOS1 AOAH APBB2 APC APOD APOE APP AQP1 AQP4 ARAP2 ARFGEF3 ARHGAP10 ARHGAP22 ARHGAP24 ARHGAP26 ARHGAP29 ARHGAP35 ARHGAP39 ARHGAP5 ARHGEF10L ARHGEF12 ARHGEF26 ARHGEF4 ARID1A ARK2C ARL15 ARMH1 ARPP21 ARRB1 ARSJ ASAP2 ASAP3 ASIC2 ASNS ASPH ASPNAT ASRGL1 ASXL3 ATCAY ATG10 ATG7 ATN1 ATOSB ATP1A1 ATP1A2 ATP1B1 ATP1B3 ATP2A2 ATP2B1 ATP2B4 ATP2C1 ATP5F1E ATP6V1H ATP8A2 ATPAF2 ATRNL1 AXL B3GALT5 B4GALNT4 BAG3 BAIAP3 BASP1 BAZ2B BBOX1 BCAR3 BCAT2 BCHE BCKDHB BCL11B BCL2 BCL6 BDH1 BHLHE40 BICD1 BIN3 BLTP1 BMAL1 BMERB1 BMP2K BMPR1A BMPR1B BNC2 BOC BTBD9 C10orf90 C12orf57 C1R C1RL C1orf122 C1orf52 C1orf54 C2CD2 C8orf34 CA10 CAB39L CABLES1 CABP1 CACHD1 CACNA1A CACNA1B CACNA1C CACNA1E CACNB2 CACNB4 CACNG2 CACNG3 CADM1 CADPS CALB2 CALM1 CALN1 CALY CAMK2A CAMK2G CAMK4 CAMKV CAPN2 CARHSP1 CARMIL1 CASP3 CASP7 CAT CCDC117 CCDC24 CCDC50 CCDC6 CCDC90B CCK CCL2 CCNH CCS CCSER1 CCT4 CD109 CD151 CD38 CD44 CD58 CD99 CDC14A CDC42EP4 CDH10 CDH12 CDH13 CDH18 CDH2 CDH20 CDH23 CDH4 CDH8 CDH9 CDHR3 CDS1 CELF2 CELF4 CEP112 CEP20 CFAP161 CFAP47 CFAP54 CFAP70 CFL1 CGNL1 CHD2 CHD5 CHD7 CHI3L1 CHMP6 CHPF CHPT1 CHRM3 CHST8 CHSY1 CHSY3 CKB CLASP2 CLCN2 CLIP1 CLU CLVS1 CMIP CNN3 CNOT4 CNTN3 CNTN4 CNTN5 CNTNAP2 CNTNAP3 CNTNAP3B CNTNAP4 CNTNAP5 COBL COL11A1 COL21A1 COL23A1 COL27A1 COL4A5 COL5A3 COLEC12 CP CPE CPEB1 CPEB3 CPED1 CPLX1 CPLX2 CPNE1 CPNE8 CPQ CPT1A CRB2 CREG2 CRELD1 CRTAC1 CRYAB CSF1 CSMD1 CSMD2 CSMD3 CSPP1 CSRP1 CSRP2 CST3 CSTPP1 CTBP2 CTBS CTDSPL CTNNA2 CTNNB1 CTNND2 CTSH CTTNBP2 CUBN CUX2 CYB5B CYRIB CYSTM1 DAAM1 DAAM2 DAB1 DAB2IP DAPK1 DARS1 DBX2 DCAF5 DCAKD DCC DCLK2 DCUN1D1 DDAH1 DDR2 DDX17 DENND1A DGKB DGKI DGKZ DGLUCY DHFR DHRS3 DHRSX DIS3L2 DKK3 DLG2 DLGAP1 DLGAP2 DLGAP3 DMD DMGDH DNAH12 DNAH7 DNAI4 DNAJB1 DNAJB6 DNASE1 DNER DNM1 DOCK11 DOCK4 DOCK7 DOCK9 DOK5 DOK6 DPP10 DPP6 DPYSL2 DRC11 DRC9 DSCAM DSCAML1 DST DTNA DTNB DYNC1I1 EAF2 ECE1 ECHDC2 EDIL3 EDNRB EEF1A2 EEIG1 EFEMP1 EFHC2 EFHD1 EFNA5 EFR3B EGF EGLN3 EHD2 EHD3 EHHADH EIF3E EIF3M EIF4A2 ELAVL2 ELAVL3 ELAVL4 ELFN2 ELMO2 ELOVL2 ELOVL5 ELOVL6 ELP4 EMC2 EMP1 EMX2 ENC1 ENTPD2 ENTREP1 EPB41L3 EPHA5 EPHA7 EPHX1 EPOR EPS15 EPS15L1 ERBB2 ERBB4 ERBIN ERC2 ETNPPL EVA1A EVC EVC2 EVL EXPH5 EYA1 EYA2 EZR F3 FAH FAM107A FAM167A FAM171A1 FAM171B FAM174C FAM184A FAM227A FANK1 FAP FAR2 FARP1 FAT1 FBLN1 FBXL7 FBXO2 FBXO42 FCHSD2 FERMT1 FERMT2 FGD4 FGD6 FGF1 FGF12 FGF14 FGF2 FGFR2 FGFR3 FGFRL1 FGGY FHOD3 FLOT2 FLRT2 FLRT3 FMN1 FMN2 FMNL2 FNBP1 FNDC3B FOS FOXN3 FOXO1 FRAS1 FRMD4A FRMPD2 FRMPD4 FRRS1L FRS2 FSTL1 FSTL5 FTL FTO FUT8 FUT9 FXYD1 FXYD7 FYN FZD8 GABBR1 GABBR2 GABRA1 GABRA2 GABRA4 GABRB1 GABRB2 GABRB3 GABRG1 GABRG2 GABRG3 GAD2 GALM GALNT13 GALNT14 GALNT15 GALNT17 GALNT18 GALNT2 GALNTL6 GAN GAREM1 GAS2L1 GASK1B GATAD2A GATM GDA GDAP1 GEM GFAP GFM2 GFPT2 GJA1 GJB6 GLCCI1 GLI2 GLI3 GLIS3 GLT1D1 GLUD1 GLUL GMPPA GMPR GNA12 GNA13 GNA14 GNAL GNAO1 GNAQ GNAS GNG12 GNG5 GNPTAB GOLIM4 GPAM GPATCH8 GPC4 GPC5 GPD2 GPM6A GPM6B GPN1 GPR107 GPR137C GPR155 GPR158 GPR17 GPR75-ASB3 GPT2 GRAMD2B GREB1L GRIA1 GRIA2 GRIA3 GRIA4 GRID2 GRIK1 GRIK2 GRIN1 GRIN2A GRIN2B GRIN2C GRIP1 GRM3 GRM5 GRM7 GSG1L GSN GSTP1 GXYLT2 GYG1 GYG2 HAP1 HAPLN2 HCN1 HDAC7 HDAC9 HDGF HEATR5A HECW1 HECW2 HEPACAM HEPH HERC1 HERPUD1 HEY2 HFM1 HGF HIF1A HIF3A HIP1 HIVEP1 HLA-E HMBOX1 HMGB1 HOMEZ HOPX HORMAD2 HPCAL4 HPS5 HPSE2 HRH1 HS2ST1 HS3ST1 HS3ST5 HS6ST3 HSCB HSDL2 HSPB1 HSPB8 HSPD1 HVCN1 ICA1 ID1 ID3 ID4 IER2 IFITM3 IFRD1 IFT140 IFT88 IGFBP7 IGSF21 IL17RB IL1R1 IL1RAPL1 IL33 IL6R INPP4B INSYN2B INTU IQCK IQCM IQSEC1 IQSEC3 IRAG1 IRF7 IRS2 ITGA6 ITGA7 ITGA9 ITGAE ITGAV ITGB4 ITGB5 ITGB8 ITPKB ITPR2 ITPR3 ITPRID2 ITSN1 IZUMO4 JARID2 JDP2 JMJD1C JPH3 JPH4 JUN KANK1 KANK2 KANTR KAT2B KATNAL2 KAZN KBTBD12 KBTBD7 KCNAB1 KCNB1 KCNB2 KCNC2 KCND2 KCNE4 KCNH1 KCNH7 KCNH8 KCNIP4 KCNJ10 KCNJ3 KCNJ6 KCNK12 KCNN3 KCNQ3 KCNQ5 KCNS3 KCNT1 KCTD13 KCTD16 KCTD6 KDM3A KHDRBS2 KHDRBS3 KIAA0040 KIAA0319 KIAA0930 KIAA1217 KIAA1549L KIAA1671 KIAA1958 KIF13A KIF1C KIF21A KIF26B KIRREL3 KLC1 KLF12 KLF6 KLF7 KLHL29 KLHL7 KSR2 L3MBTL4 LAMA1 LAMA2 LAMB2 LANCL1 LARGE1 LASP1NB LATS2 LDB2 LDHB LGALS3 LGI1 LGI4 LGR4 LHFPL3 LHFPL4 LHFPL6 LHX2 LIMCH1 LIMS1 LINGO1 LINGO2 LIX1 LMNTD1 LMO3 LMO4 LMTK2 LNX1 LONP2 LPIN1 LPP LRATD2 LRFN2 LRFN5 LRIG1 LRIG3 LRRC28 LRRC3B LRRC4C LRRC69 LRRC7 LRRK2 LRRTM3 LRRTM4 LRSAM1 LSAMP LSMEM1 LTBP1 LUC7L3 LUZP2 LY6H LYPD6 LYPLAL1 LYVE1 MACF1 MACROD2 MAFG MAGI2 MAML2 MAN1A2 MAN2A1 MAOB MAP1A MAP1B MAP2 MAP2K3 MAP3K1 MAP3K14 MAP3K20 MAP3K5 MAP4 MAP4K4 MAP7 MAP7D2 MAPK10 MAPK1IP1L MAPK4 MARCHF1 MARCHF3 MARCHF6 MARCKS MARK3 MARK4 MBD2 MBD5 MBNL2 MCC MCF2L2 MCL1 MCRIP2 MCTP1 MDFIC MDGA2 ME1 MED12L MED13 MED25 MEF2C MEGF10 MEGF11 MEGF9 MEIS2 MERTK METRN METTL15 MFAP3L MFHAS1 MGAT4C MGST1 MIB1 MICALL2 MID1 MKLN1 MKNK2 MLC1 MLLT10 MLXIPL MMP16 MMP24OS MMP28 MOK MPRIP MRAS MRPL18 MRPS6 MSANTD2 MSH2 MSI2 MSRB3 MT-ATP6 MT-CO1 MT-CO2 MT-CO3 MT-CYB MT-ND1 MT-ND2 MT-ND3 MT-ND4 MT-ND4L MT-ND5 MT1E MT1F MT1G MT1M MT2A MT3 MTHFD1L MTM1 MTMR10 MTMR12 MTMR14 MTSS1 MTUS1 MTUS2 MVP MXD1 MYBPC1 MYLK MYO16 MYO1E MYO5A MYO6 MYRIP MYT1 MYT1L N4BP2L2 NAALAD2 NADK NADK2 NAIP NALCN NALF1 NAV1 NAV2 NAV3 NBEA NBPF10 NBPF19 NBPF26 NCALD NCAN NCDN NDRG2 NDST3 NEBL NECAB1 NEDD4L NEGR1 NEIL2 NEK11 NEK6 NELL1 NELL2 NEO1 NETO1 NFAT5 NFATC1 NFE2L2 NFIA NFIB NFIC NHERF1 NHSL1 NKAIN3 NLGN1 NMNAT2 NMT1 NOS1 NOTCH2 NOVA1 NPAS2 NPAS3 NPHP1 NPL NPNT NQO1 NR2F1 NRG1 NRG3 NRGN NRIP3 NRP1 NRXN3 NSF NSG2 NSRP1 NT5C2 NTM NTN1 NTN4 NTRK2 NTSR2 NUDC NUFIP2 NUMB NUMBL NUPR1 NWD1 NXPH1 NYAP2 OAF ODAD3 OGDHL OGFRL1 OLFM3 OLIG1 OPCML OSBPL11 OSBPL1A OSBPL6 OSGIN2 OXR1 P3H2 P4HA1 P4HA2 PACS1 PACSIN1 PADI2 PAFAH1B1 PAK3 PAK5 PALLD PALM PALM2AKAP2 PAMR1 PAPLN PARD3 PARD3B PARM1 PARN PARP6 PARP9 PAX6 PBRM1 PBXIP1 PCDH11X PCDH15 PCDH7 PCGF5 PCLO PCSK1N PCSK2 PCSK5 PCYT1B PDCD6IP PDE10A PDE1A PDE1C PDE3A PDE3B PDE4D PDE4DIP PDGFRB PDLIM3 PDLIM4 PDLIM5 PDLIM7 PDXK PDZD2 PDZRN3 PDZRN4 PEX14 PEX5L PFKFB3 PFKP PGAM2 PGAP4 PGCKA1 PGGHG PGK1 PHACTR1 PHF21A PHF21B PHYHD1 PHYHIP PHYHIPL PHYKPL PI16 PID1 PIKFYVE PIP5K1B PIR PITPNC1 PKIA PLBD2 PLCD1 PLCD3 PLCE1 PLCH1 PLCL2 PLD5 PLEC PLEKHA7 PLEKHG1 PLIN4 PLLP PLOD2 PLPP1 PLPP3 PLPPR1 PLPPR5 PLSCR1 PLSCR4 PLTP PLXNA2 PLXNA4 PLXNB1 PMP22 PNPLA2 PODXL2 POFUT3 POLR1E POLR3H PON2 PPARA PPFIA1 PPFIBP2 PPM1H PPP1CB PPP1R15A PPP1R16B PPP1R1B PPP1R3C PPP1R3D PPP2CB PPP2R1B PPP2R2B PPP2R5A PPP4R2 PRAG1 PRCC PRCP PRDM16 PRDX6 PREPL PREX1 PREX2 PRICKLE1 PRICKLE2 PRKCA PRKCB PRKCZ PRKD1 PRKD2 PRKG1 PRKG2 PRMT3 PRMT8 PROM1 PRR16 PRR5 PRRC2C PSAT1 PSD2 PSD3 PSME4 PTAR1 PTCHD1 PTGES3 PTH1R PTP4A2 PTPN13 PTPN9 PTPRD PTPRE PTPRG PTPRN2 PTPRO PTPRR PTPRT PTPRZ1 PTTG1IP PUS10 PYGM PYROXD2 QKI QRICH2 RAB3A RAB3C RAB3GAP1 RABGAP1L RAI14 RALY RALYL RANBP3L RAP1GDS1 RAPGEF3 RAPGEF4 RAPGEF5 RAPGEFL1 RASGEF1B RASGRF1 RASGRF2 RASL12 RASSF8 RBFOX1 RBFOX3 RBM6 RBMS1 RBPMS RCN3 RELN RENBP REPS1 REPS2 RFX2 RFX3 RFX4 RFX7 RGL1 RGL3 RGMA RGR RGS20 RGS3 RGS7 RGS7BP RHBDD1 RHBDD3 RHBDL3 RHEB RHOBTB3 RHOJ RHOQ RHOT1 RHPN1 RICTOR RIMBP2 RIMKLB RIMS2 RIN1 RMND5A RNF144A RNF169 RNF182 RNF19A RNF217 RNF220 RNF43 RNPC3 ROBO1 ROBO2 ROR1 RORA RORB RPS24 RPS6KA2 RPS8 RRAD RREB1 RTN1 RUBCNL RUFY3 RUNDC3A RUNDC3B RUVBL2 RXRG RYR2 RYR3 S100A1 S100A10 SAMD4A SAMHD1 SASH1 SCAI SCARA3 SCD5 SCN1A SCN2A SCN3A SCN9A SCYL3 SDC2 SDC4 SEC11C SELENBP1 SEMA3A SEMA3B SEMA3D SEMA4B SEPTIN11 SEPTIN7 SEPTIN9 SERHL2 SERINC1 SERPINB9 SERPINE2 SERPINH1 SERPINI2 SESN1 SESN2 SESN3 SETBP1 SEZ6L SF3B5 SFMBT2 SFXN5 SGCD SGCZ SGK1 SGK3 SGO2 SH3BGR SH3BP2 SH3BP5 SH3D19 SH3GL2 SH3GL3 SH3KBP1 SH3PXD2B SHANK2 SHISA9 SHKBP1 SHROOM3 SHROOM4 SIDT1 SIK2 SIL1 SIRT2 SIRT7 SIX4 SLAIN1 SLBP SLC10A7 SLC12A5 SLC12A8 SLC14A1 SLC15A2 SLC16A7 SLC16A9 SLC1A1 SLC1A2 SLC1A3 SLC1A4 SLC20A2 SLC22A3 SLC24A2 SLC24A3 SLC25A18 SLC25A29 SLC25A33 SLC25A37 SLC25A48 SLC27A1 SLC2A13 SLC35D2 SLC35F3 SLC35F4 SLC35G2 SLC35H1 SLC39A11 SLC39A12 SLC39A14 SLC3A2 SLC41A1 SLC44A3 SLC44A5 SLC4A10 SLC4A4 SLC6A16 SLC6A17 SLC7A11 SLC7A2 SLC8A1 SLCO1C1 SLIT2 SLIT3 SLITRK3 SLITRK4 SLX4IP SMAD1 SMAD9 SMARCA2 SMG1 SMG6 SMOC1 SMOX SMPD3 SNAP23 SNAP25 SNAP91 SNCAIP SNCB SNED1 SNRPN SNTA1 SNTB1 SNTG1 SNX10 SNX14 SNX22 SOCS2 SORBS1 SORBS2 SORCS2 SORCS3 SORL1 SOX10 SOX5 SOX9 SP110 SPACDR SPAG1 SPARCL1 SPATA17 SPC25 SPECC1 SPHK2 SPIRE1 SPOCK1 SPOCK3 SPON1 SPPL2B SPTB SPTLC3 SQSTM1 SRCIN1 SREBF1 SRGAP1 SRRM3 SRRM4 SSBP2 ST13 ST6GALNAC5 ST7 STARD13 STARD3 STAT2 STIM2 STK3 STK33 STMN1 STMN2 STMP1 STN1 STOM STON2 STOX1 STOX2 STX18 STXBP1 STXBP5 STXBP5L SULT4A1 SV2B SYN1 SYN2 SYN3 SYNM SYNPR SYT1 SYT13 SYT14 SYT16 SYT7 SYTL4 TAB2 TAFA1 TAFA2 TAFA5 TANC2 TANK TBC1D22A TBCD TBCK TBKBP1 TBL1X TBX19 TCEA3 TCF7L1 TCF7L2 TEAD1 TEK TENM1 TENM3 TENM4 TESK2 TET1 TET3 TFE3 TGFA TGFB2 TGFBR3 TGIF1 THSD7B THUMPD3 THY1 TIAM1 TIMP3 TKT TLE1 TLE3 TLK1 TMC1 TMEM108 TMEM130 TMEM132A TMEM132B TMEM132C TMEM132D TMEM135 TMEM144 TMEM150C TMEM163 TMEM178A TMEM184B TMEM47 TMEM51 TMEM79 TMTC1 TMTC2 TNC TNIK TNKS TNR TNRC6A TNRC6C TOB2 TOM1L2 TP53BP2 TPCN1 TPD52L1 TPP1 TPST2 TRAF3IP2 TRAK2 TRERF1 TRHDE TRIL TRIM14 TRIM56 TRIP4 TRPM3 TRPM4 TRPS1 TSC22D1 TSC22D2 TSPAN7 TSPYL1 TTC19 TTC23 TTC9B TTPA TTYH1 TUBA1B TUBA1C TULP3 TXNDC16 UBE2E1 UBE2H UCHL5 UGP2 ULK4 UNC13C UNC79 UNC80 UNK UQCRC2 USP34 USP43 USP49 USP5 USP53 USP54 USP6NL UTRN VASN VASP VAV3 VCAN VCL VEGFA VIM VPS13D VSIR VSNL1 VSTM2A VSTM2B VWA3B WASF3 WBP2NL WDFY2 WDFY3 WDR49 WDR7 WFDC1 WFS1 WIF1 WIPF2 WLS WNK2 WWC1 WWOX WWTR1 XAF1 XKR4 XYLT1 YAP1 YARS1 YWHAB ZBTB20 ZBTB37 ZBTB7C ZC3H12C ZCCHC24 ZDHHC14 ZEB1 ZEB2 ZFAND3 ZFAND6 ZFHX4 ZFP36L1 ZFPM2 ZFR2 ZFYVE21 ZHX2 ZHX3 ZIC2 ZMAT4 ZNF106 ZNF217 ZNF26 ZNF385B ZNF385D ZNF462 ZNF516 ZNF521 ZNF536 ZNF566 ZNF609 ZNF638 ZNF680 ZNF688 ZNF800 ZNF804A ZNF83 ZNF862 ZNF98 ZNRF3 ZXDC
